Paper: PMC7940394
Gene lists read by software from the paper's tables and supplementary files (Rummagene). Names were converted to human gene symbols, whatever the organism studied; row order is not kept.

Column: 41431_2020_781_MOESM1_ESM.docx-1-Gene
Caption: nails. We performed panel sequencing (Illumina TruSight Cancer Panel) targeting 94 cancer-related genes (Table **S1**)  Supplementary Appendix
Genes (67): AIP, ALK, APC, ATM, BAP1, BLM, BMPR1A, BRCA1, BRCA2, BRIP1, BUB1B, CDC73, CDH1, CDK4, CDKN1C, CDKN2A, CEBPA, CEP57, CHEK2, CYLD, DDB2, DICER1, DIS3L2, EGFR, EPCAM, ERCC2, ERCC3, ERCC4, ERCC5, EXT1, EXT2, EZH2, FANCA, FANCB, FANCC, FANCD2, FANCE, FANCF, FANCG, FANCI, FANCL, FANCM, FH, FLCN, GATA2, GPC3, HNF1A, HRAS, KIT, MAX, MEN1, MET, MLH1, MSH2, MSH6, MUTYH, NBN, NF1, NF2, NSD1, PALB2, PHOX2B, PMS1, PMS2, PRF1, PRKAR1A, PTCH1

Column: 41431_2020_781_MOESM1_ESM.docx-1-Gene_1
Caption: nails. We performed panel sequencing (Illumina TruSight Cancer Panel) targeting 94 cancer-related genes (Table **S1**)  Supplementary Appendix
Genes (27): PTEN, RAD51C, RAD51D, RB1, RECQL4, RET, RHBDF2, RUNX1, SBDS, SDHAF2, SDHB, SDHC, SDHD, SLX4, SMAD4, SMARCB1, STK11, SUFU, TMEM127, TP53, TSC1, TSC2, VHL, WRN, WT1, XPA, XPC
